Source: Rummagene, which extracts columns of genes from supplementary tables. Genes are given as human symbols even where the study used another organism, and not in the table's order.

Genes (8): CCNB1, CCND1, CCNE1, CDK1, CDK2, CDK4, TCEAL1, WEE1
Column: ijms-25-12428.nxml-Table_2-Gene

Paper: PMC11594904
